Paper: PMC12116413
Source: Rummagene, which extracts columns of genes from supplementary tables. Genes are given as human symbols even where the study used another organism, and not in the table's order.

Column: 262_2025_4071_MOESM2_ESM.xlsx-Table_S4-Table_S4_The_final_CCT5_Sig_genes
Genes (9): VHL, NOD2, PSMD7, ATAD5, CD8A, TRIM39, UBE2K, EIF2B4, CDC27

Column: 262_2025_4071_MOESM2_ESM.xlsx-Table_S4-Unnamed_1
Genes (9): HUWE1, IL6, HLA-F, GPR183, CALR, PSPC1, FBXO32, MEFV, CREBBP

Column: 262_2025_4071_MOESM2_ESM.xlsx-Table_S4-Unnamed_2
Genes (9): HECW2, SEC13, PJA1, PIK3CA, TNFSF8, ERCC1, BAX, PRKDC, PTGER4

Column: 262_2025_4071_MOESM2_ESM.xlsx-Table_S4-Unnamed_3
Genes (8): THOP1, RNF14, CASP6, P2RX7, BLMH, FBXW5, RBBP6, ASB7

Column: 262_2025_4071_MOESM2_ESM.xlsx-Table_S4-Unnamed_4
Genes (8): TRAIP, NFKB1, ICAM1, PSMD1, HSPA5, IRF1, FBXO27, NPEPPS

Column: 262_2025_4071_MOESM2_ESM.xlsx-Table_S4-Unnamed_5
Genes (8): SNAP23, RNF213, BECN1, ANAPC10, PIK3CB, PSMB6, UBE4A, ZNRF1

Column: 262_2025_4071_MOESM2_ESM.xlsx-Table_S4-Unnamed_6
Genes (8): CDC23, FGL2, TLR1, HSPD1, ULBP1, SRC, TSC1, RAB27A

Column: 262_2025_4071_MOESM2_ESM.xlsx-Table_S4-Unnamed_7
Genes (8): TRIM9, TRAF6, FBXO9, PSME3, HPRT1, TXK, CD2AP, TRIM41

Column: 262_2025_4071_MOESM2_ESM.xlsx-Table_S4-Unnamed_8
Genes (8): DLL1, PAG1, PSMC3, RAB6A, ITK, PSMC1, TRIM4, TRAF7

Column: 262_2025_4071_MOESM2_ESM.xlsx-Table_S4-Unnamed_9
Genes (8): HLA-DRA, TNFSF13B, CLEC4D, UBE2A, RNF130, DOCK11, YES1, UBE2G1

Column: 262_2025_4071_MOESM2_ESM.xlsx-Table_S5-Table_S5_The_Stem_Sig_genes
Genes (43): FSAF1, GPR87, RPP38, TXN, DESI1, LY6D, DIAPH2, STEAP3, PERP, NECTIN1, IL36G, GRTP1, GAPDH, FAAP20, ATP5ME, ANKRD35, C4BPA, S100A6, SMIM26, TMEM256, PLPPR5, APH1A, TRIM47, ENO1, SMC2, PFDN5, TAGLN2, LHX2, APOA2, PNCK, VCX2, RENBP, RAD23A, SHC4, COX6A1, SERPINB2, SACK1B, GC, HCAR2, PARL, ORM2, IRX3, EPHA3

Column: 262_2025_4071_MOESM2_ESM.xlsx-Table_S5-Unnamed_1
Genes (46): KRT10, C8orf82, SELENOW, MCTS1, CHCHD2, VRK1, AP3S1, TCF7L1, GLRX5, FAHD2A, NNAT, ROPN1B, SNF8, SLC26A3, RBM17, PCP4, PIH1D1, GSTA1, SUB1, CCNDBP1, TPD52L1, VGLL1, TIMM23, EEF1A1, ATP5F1B, LMF2, COX7A2L, NAA50, TMPRSS3, ACKR1, BIRC7, NOAZFP, LRRN4CL, SHC3, RTRAF, TMEM18, NRM, TICAM1, HOMER1, SF3A2, ATP5MF, SERF2, SYNE4, NOX1, HM13, NUDT19

Column: 262_2025_4071_MOESM2_ESM.xlsx-Table_S5-Unnamed_2
Genes (43): ZMYND11, RAB5IF, EEF1G, CAVIN3, KRT19, BEX5, ZFAND6, CCS, DSG1, CDK13, RNF11, NTS, SNRPE, LRRFIP2, KYNU, AGRN, SND1, DGAT2, ABCA7, CHCHD5, NTN5, CTDNEP1, C1orf56, KXD1, SFTA2, IGFBP1, UFD1, MRPS21, DKK2, SET, PSMF1, GRID2, UBE2D2, HNRNPD, ATP5F1B, PRSS27, SERBP1, CASP6, SACK1A, DERL2, CALB2, EIF5AL1, RHCG

Column: 262_2025_4071_MOESM2_ESM.xlsx-Table_S5-Unnamed_3
Genes (42): EIF3M, ANKRD6, NME1, ARHGEF35, DDA1, MTHFD2L, KNG1, KCTD8, PSMA7, FABP3, PLEKHA7, KCNF1, POLE4, FAM204A, RBX1, FABP6, ENY2, TIAM1, NAPSA, SLC22A31, BAIAP2L2, MYL6, VPS35, GNPTAB, LSM14A, PFKFB2, COMMD7, ERP29, COXFA4, NUDT4, DYRK1B, FAM110A, H1-10, ZNF90, MYDGF, UBB, SNX8, PKMYT1, POP4, ACTG1, ALDOA, SPRR2D

Column: 262_2025_4071_MOESM2_ESM.xlsx-Table_S5-Unnamed_4
Genes (42): H3-3A, IGSF21, CENPU, CYP27B1, LDHB, SPINK1, SUMO3, EFNB1, SH3GL1, IFT20, PDP1, CDKN2B, PRDX3, UGT2B15, TMEM41A, CFH, CMTM5, EIF5A2, SELENOM, PPP1CA, CEACAM6, EMX2, MKI67, KLRC2, BCL7C, PPP4C, CITED4, C1QBP, DENND2C, DERL1, EIF2S2, SEC61B, TP53BP2, TUBB, ATP5MC2, GSDMC, NAXE, TTC9B, UPF2, NDC1, EMC3, PIPOX

Column: 262_2025_4071_MOESM2_ESM.xlsx-Table_S5-Unnamed_5
Genes (43): TMPRSS5, TINCR, SERPINA3, H2AC8, HNRNPA1, AP2S1, PDXP, RER1, ALYREF, BEX3, RAN, C5, ORM1, SPHK1, TPI1, UBA52, SLC25A29, NR0B2, PSMB3, ADGRF4, SELENOH, STEAP1B, CRP, COPA, MTHFD2, ZNF750, CALML3, CNIH1, G6PD, GNB1, HTR2B, MLANA, CNMD, SLURP1, C19orf12, GGACT, PKP1, RALY, GRAMD1A, FGL1, TSPAN10, PTMA, LMF1

Column: 262_2025_4071_MOESM2_ESM.xlsx-Table_S5-Unnamed_6
Genes (44): MMP24OS, CALML5, POLR2E, SMOX, NBPF14, RRS1, ACTB, POU4F3, ROPN1, GTSE1, COPB1, PTHLH, CHMP4A, IRX5, GTSF1, RPIA, AATF, TXNDC5, ECM1, PIGP, RBM3, H2AZ1, PPIA, UBE2A, TMED5, CEBPZOS, FOXG1, SSBP4, DBI, FAU, HPCA, UQCRH, IDH3G, PEX13, EPHA7, PIGC, FAM89A, GTF3A, EIF4A1, MRPL23, MSRB2, JTB, ADAMTSL1, AGT

Column: 262_2025_4071_MOESM2_ESM.xlsx-Table_S5-Unnamed_7
Genes (43): FTH1, H3-3B, CLPTM1, TPH1, FAM89B, TSPYL5, UBE2S, MAMDC2, ATP5PF, PDCD2, KRT1, ALKBH7, LYPLA1, HINT1, EHD2, NACA, CIB2, SLC25A6, STMP1, TPM2, RACK1, LBP, ASF1B, SFRP1, DHCR7, LRP3, TAC1, BECN1, SERPINA1, NCAPH2, MADCAM1, FEM1B, MID1IP1, TSLIG3C, TRIR, ANP32B, CPEB4, TM7SF3, BARX2, EIF4EBP3, INAFM1, GCLC, CGN

Column: 262_2025_4071_MOESM2_ESM.xlsx-Table_S5-Unnamed_8
Genes (43): ATP5MC3, CCDC106, PON3, KRTDAP, RACK1, S100A7, ELOB, PRDX1, BPI, SFTPB, EIF2S3, LTAP1, WIF1, OSBPL6, UBE2L3, ARSJ, ALKBH5, PLP2, NPM1, ATP5MC1, SPRR1B, HNRNPH2, CLN3, PPP2R5A, TMA7, MRGBP, CRYGS, COX4I1, BCL10, MARVELD1, COMMD8, RNF126, CISD2, SUMO2, SPOCD1, EEF2, VPS29, MRPL54, MUC21, KIF1C, SNRPB, PVR, JPT1

Column: 262_2025_4071_MOESM2_ESM.xlsx-Table_S5-Unnamed_9
Genes (38): NKD1, PHB2, OMG, TXNL4A, GSTP1, EGLN2, RYK, ZBTB43, FZD8, OOEP, RPA1, GRHL3, ZNF106, TMED10, SLC25A5, RSL1D1, POM121, AGR2, NUPR2, MICOS13, YBX1, GPI, AARD, UBAP1, CDKN2A, VCF2, WDR77, CDHR1, SLC25A3, PCBP2, PFN1, FUZ, ATP23, RIOK3, SIK3, RGS20, GPR137B, DDOST
